Source: Rummagene, which extracts columns of genes from supplementary tables. Genes are given as human symbols even where the study used another organism, and not in the table's order.

Genes (5): F2 OCA2 F5 F3 ATP5PF
Column: molecules-25-01825.nxml--Samples_from_Fractions_of_E_M_10_1_Extract
Caption: fractions on DPPH radicals was tested, and their corresponding EC50 values are shown in **Table 1**  DPPH activity of different extracts of Plantago asiatica L. and its fractionsF1F2F3F4F5F6P value

Paper: PMC7221530
